Source: Rummagene, which extracts columns of genes from supplementary tables. Genes are given as human symbols even where the study used another organism, and not in the table's order.

Genes (28): TSPAN15, PCDH12, ADA2, BCL6B, PALD1, PCSK6, PCDH17, RASGRP3, ITGA9, CEMIP, SCN9A, PGF, PRDM8, FLT4, HEY1, DLL4, EGFL7, DRC11, AFAP1L1, CXCR4, PROX1, CCL21, MMP9, INHBB, N4BP3, SEMA7A, FSCN1, STC1
Column: JMV-97-e70728.nxml-Table_1-Gene_name

Genes (980): EMB, CD302, RHOH, DSE, CD58, NCF2, MOB3B, ZFP36L2, UQCRB, ARFGAP3, TIMP1, PPCS, S100A12, BTG3, RGS18, KCNN4, CXCL1, GPAT4, MLEC, PTGS2, CDC37, SPP1, LDHA, MEF2C, ITGA9, FCGR2B, VEGFB, PLEKHF2, TMEM219, FCN1, FRMD4B, FOLR2, NCF4, RGCC, SDS, APOBEC3A, IGF1, CD47, MPP1, EPRS1, NDUFV2, AKR1B1, RHEB, CCL20, PPIF, LCP1, PID1, ZDHHC4, NUCKS1, FPR2, CHID1, CYB5R1, SPCS3, TCEAL4, RPL3, ADAM17, SNX29, PGAM1, PRKACB, LIPA, SLCO2B1, ATP5F1A, PLEK, DNASE1L3, EDEM1, PTPRC, SLC40A1, NISCH, EHD1, HMGB1, TMEM167A, ATM, APH1A, PNPLA8, PSTPIP2, EPN1, UCP2, WWP1, SERPING1, SOD1, MT-CO1, RPS23, UQCR11, SEC61G, CHSY1, KDSR, STAB1, GPR160, ADSS2, AZIN1, GSTO1, RAP2B, RPL15, RPL23, CXCL2, P2RX7, TOMM7, LPAR6, SCPEP1, CBX3, RAPGEF2, HLA-DQB1, RTN4, SERPINB8, IL6, NFKB1, ADAM10, ATP2B1, TTC1, TMEM176B, BCL2A1, SUCLG2, VSIG4, NFAT5, ADAP2, COX17, IL2RG, CD163, CD83, UQCC5, PLP2, EIF3D, MYH9, PRMT9, IQGAP2, TMEM37, MAFB, LGALS3BP, LCP2, MS4A7, TGFBR2, RPL37, TNIP3, ARPC3, P2RY13, RPL37A, ALDOA, TANK, MT-CO3, GAS7, ATP1B1, AIG1, SCIMP, RSRP1, SLC9A9, RPL12, MT-CO2, VIM, AQP9, MGAT4A, DPYD, ABI3, RNF130, GPR132, MYL12B, SCARB2, FEZ2, CCL4, ITGB1, RPS18, ZNF106, GUK1, SIPA1L1, ANXA5, EPS15, SLC3A2, TCF7L2, RILPL2, PHLDA2, RPL10A, CCPG1, MAN1A1, CMKLR1, ARL8B, SLC16A10, DNAJC3, COX14, TXN, ZC3H12A, TMT1A, CLEC4E, CHCHD2, PRNP, TGM2, PPA1, ANKLE2, HCAR2, DENND5A, RPS28, MYD88, PDIA4, SAMSN1, MARCKSL1, SIGLEC1, FES, CBR1, LILRB1, XBP1, ATOX1, POMP, C2, H3-3A, CYFIP1, C1QB, EIF4B, ATP13A3, OSBPL1A, RPS3A, ADM, DDIT4, PDE4DIP, PTPN1, CNIH4, ARID5A, TIPE2, LILRA5, SDC4, NFKBIZ, BTG1, NPC2, S100A10, TNFAIP8, IL1B, TET2, GABARAP, EIF4A2, LY96, NPL, GPR84, RPL22, LILRB5, SIGLEC10, MBOAT7, CSF1R, PMVK, QPCT, KCNK6, CSF2RB, SEC22B, CD48, HM13, RPL7, GBP2, ID3, ARHGAP31, AP2M1, FGL2, RGL1, NDRG1, RNF145, NINJ1, CCR1, HNRNPUL1, DNAJB11, CD74, TTC3, NBN, ITPRIP, ELOC, MFSD1, MCEMP1, ADAM19, MAP1LC3B, ETFB, LENG8, GRN, RAP1B, KMO, DDX60L, EIF4E, SLC7A8, IVNS1ABP, VASP, NFE2L2, HLA-DMB, NIBAN2, C6orf62, MRPL52, BHLHE40, PPP1R15A, CAPZB, PABPC1, BID, SNX5, SERPINF1, SLC2A3, ARHGDIB, LIMS1, LGMN, CCRL2, CDC42, PTAFR, TREM1, ARF6, PARP1, SNX2, SNRPB, FNDC3B, GPNMB, WARS1, SLC11A1, AHR, BLVRB, PTMA, NAAA, PSMB8, MAP3K8, MRPS6, PLEC, CPVL, ADAMDEC1, LILRB2, ENTPD1, RPN2, ATP5IF1, MAP3K20, ARL4C, CD209, TGFBI, EMP3, RPL35, CD274, CXCL12, SLC25A6, PRDX2, LAMTOR2, VEGFA, PTPRE, SLC2A6, PLEKHA2, FCER1G, CD55, ANXA2, SLC25A5, CD4, SLC43A2, IRF7, ETS2, ADAM28, G0S2, GASK1B, RPLP0, FRMD4A, DOT1L, AIF1, MT2A, HLA-E, ANPEP, SRGN, NUMB, JAML, PHACTR4, PICALM, EEF1A1, RPS10, BEST1, ISG15, SLC11A2, COLGALT1, HSPA8, BST2, B4GALT5, STARD7, BACH1, H4C3, CLEC10A, BNIP3, LILRB3, ECHS1, RPS29, PXDC1, BZW1, LAPTM5, ENO1, PSMB3, S100A6, GLB1, IL6R, APMAP, ITGB5, WASF2, TOB2, ZBTB43, GGA2, RNF144B, DHRS3, BEX4, SNRPC, COX7C, S100A8, TIMP2, LAMP1, SGPL1, PTGER2, MRC1, FGR, PLAAT3, TCN2, MXD1, CTSL, ACTR3, RNASE1, CEBPD, HERPUD1, IL1A, ITM2C, PLEKHO1, SOD2, RPL23A, PRCP, GBP1, GALM, CFP, TMEM176A, PTPN2, SELENOP, MX2, ACP5, COX6A1, PPIA, CORO1C, ENPP2, DUSP5, TCF4, EML4, RPS11, RALA, GLUD1, B4GALT1, RPSA, JOSD2, TNIP1, LAMP2, KIAA0930, PLTP, CSTB, TMEM147, NAGK, TECR, NDUFA3, FLOT1, IL18BP, RAB13, ALDH1A1, CD44, ABCC5, TAP1, LY86, GAA, RBM8A, EEF1B2, INPP5D, ARL2, GAPDH, HIGD2A, GUSB, RIPK2, MAT2A, GPR155, ACSL5, NECTIN2, FCGR2A, PPP4R2, ACSL4, TFRC, TLR2, ACTG1, PEA15, HK2, S100A9, PAPSS1, GPCPD1, ARID5B, TOM1, COXFA4, AREG, ASAH1, IER3, RGS1, PIK3AP1, HEXB, GNPTAB, HCK, CSGALNACT2, DNPH1, RAC2, CFLAR, ATP6V1G1, SDCBP, TBC1D9, DNASE2, UQCC2, NR1H3, PGK1, PDXDC1, MKNK1, UPP1, SLC5A3, IL4I1, CAT, SLC43A3, YBX1, RNF149, AKAP13, SPAG9, FOS, BAIAP2, NABP1, CLEC4A, MARCO, NOP10, PNP, GCLC, MGMT, APEX1, PIM3, NAGA, ADA2, DUSP6, GBP5, MSN, RPL21, PSMA6, SDSL, MAF, TMSB4X, AKAP9, C1QC, SLC4A7, ZFHX3, CDKN1A, PTPN12, TIPARP, TMOD3, CD68, SNX6, MT-ND3, CIAO2A, EIF1, CCL4L2, SPINT2, SRSF5, DPP7, CSTA, CARD19, ETV6, CD36, TNFRSF1B, CREG1, RNASE6, FLT1, EIF5A, MMP19, MPHOSPH6, RPL8, HLA-F, IL1R2, JARID2, CARD16, CRTAP, RTCB, PKM, MAP2K1, ZNF207, MYO1G, CYTIP, SAMHD1, TRAF1, TGFB1, VOPP1, TNF, PILRA, MT-ND4, CHCHD10, LMAN1, RPLP1, PRDX5, CLIC1, LILRA1, ZNF281, TNFAIP2, LDHB, OSM, UQCR10, UTRN, CCL18, SLC6A6, NR4A2, ZNF331, YWHAZ, MSR1, BAZ1A, TPM4, VCAN, RIOK3, RPL9, IL1RN, SLC44A1, NAMPT, LAMTOR1, SH2B3, SERPINA1, CCL3L1, CTSS, RPL36AL, NIBAN1, TUBA1B, HES1, MMD, SERPINB1, CCL3, PDK4, PRDX1, SLC7A5, HEXA, SCAMP2, UBE2A, CTSA, P2RY6, DPH3, HLA-DOA, TPCN1, SNX10, ME1, TNFAIP3, ATXN1, TMEM14C, RAP2A, TRIM14, IRAK2, ITGAX, RHOC, TGFBR1, CD300E, PTPN18, EPHX1, PRRC2C, CD163L1, SPRED1, ADGRE2, CTSD, ITM2B, GFRA2, MIF, SLC25A37, APOE, RGS10, GLUL, CTSB, TPI1, NLRP3, SCD, MPEG1, ERP29, GIMAP4, MYO5A, CBX6, FCHO2, ANKRD28, MT-ND1, DRAM1, RPS20, DYNLT1, GTF2I, ACSL1, SH3BGRL3, HNRNPA2B1, PCNX1, RPL4, SUB1, ITGA4, ARPC2, AP1B1, HPS3, RPL27A, TPT1, PNRC1, CHMP1B, RAB8B, DAB2, C1QA, HLA-DRB1, CST3, PLK3, H3-3B, ICAM1, BMP2K, POU2F2, KMT2E, RYBP, ZBTB4, BCL6, CALM1, CD53, FAU, SUMO1, GPBP1, UFM1, LRRFIP1, AKR1A1, HMOX1, KLF6, GLMP, CKLF, ZFYVE16, STMN1, CD81, HLA-DRA, KCNJ2, ALDH9A1, NBPF19, SDC2, CSF3R, MAP4K4, TAMALIN, MT-CYB, KCTD12, SRC, WTAP, EPB41L2, EAF1, HIVEP1, HMGN3, NFKB2, CSNK1A1, GM2A, VAMP8, BCAT1, DRAM2, FIS1, ARPC5, NRP1, P2RX4, HLA-A, AGTRAP, TMED5, EIF1B, YWHAH, GPRIN3, RBMS1, HIF1A, REL, AXL, FTH1, GNG5, TMEM123, RPL38, PSMD8, ADAM8, RPL36, ARL5B, SEC61B, FNIP2, SERTAD1, ABHD12, SH3GLB1, CAPN2, HS3ST3B1, CCR5, TACC1, DST, CTSC, ABL2, IFI6, LYN, SLC36A4, NRIP3, SLC7A11, IL3RA, ITGA5, CPD, PEPD, KDM7A, FUCA1, GNPDA1, RPL27, HLA-DPA1, OLR1, TNFRSF21, IL7R, KLF4, AP2A2, ELL2, RAB1A, TSPAN4, ACOD1, HLA-DQA1, S100A4, GNA15, MT-ATP6, PCBD1, BASP1, IDH1, TPP1, PRELID1, ADGRE5, A2M, RNASET2, MGLL, AKAP11, TNFAIP6, USP12, CASP1, RASSF2, FCGRT, PHACTR2, IRAK3, PRXL2A, CYRIA, PEBP1, GNAS, FUCA2, GATM, OTULINL, MYL12A, INHBA, SPHK1, CLEC12A, SMCO4, LITAF, GCH1, ARLN, TP53BP2, ARF5, CORO7, SIPA1, ACTN1, TMEM14B, ARHGAP21, CXCL3, MDH1, CTSZ, ARHGAP4, FGD4, ZNF267, TTYH3, CIRBP, DDX24, VMP1, CALM2, RB1, SPATS2L, SDC3, SAT1, CMTM6, LACC1, MAPK6, AGO2, GSTP1, NTAN1, ERO1A, NCEH1, SCP2, IFITM2, CDC42EP3, GDE1, HNMT, TFPT, NFIC, NCKAP1L, TLE5, MTF1, IL18, GRAMD1A, ACTB, EMP1, RAC1, NAP1L1, UBE2J1, MS4A6A, PTMS, SLC16A3, KDM6B, ATP1A1, RASGEF1B, MAP2K3, RPS2, CD52, GK, PDLIM7, CASP4, AOAH, C1orf54, ETV5, MERTK, GCA, GABARAPL2, NAIP, RASSF5, S100A11, SERTAD2, C1orf122, NFKBIA, ACP2, DPP9, FLNA, MYL6, LIMK2, SASH1, QPRT, CYSTM1, EREG, SUMF2, RPL13A, LRRFIP2, ATP5MC2, FTL, LGALS1, PSAP, COXFA4L3, RHOB, RPS6, AK4, GIMAP7, TSPO, SLC38A2, FMNL1, SGTB, SKP1, SH3BP2, SLC39A8, CLIC2, MED13, APOC1, RGS2, SYNGR2, IDO1, HNRNPM, PCM1, RNF19B, ARHGAP18, CXCL8, F13A1, FILIP1L, SARAF, WLS, SERPINB6, USP36, ISG20, PLD3, SERPINB9, DAPK1, TRIM25, SAR1A, NUPR1, HLA-DPB1, SQOR, PLSCR1, ZFP36L1, PFKFB3, ITPR2, FPR1, CD84, STXBP2, CCND1, TXNIP, SNRPG, PLAUR, TCIRG1, NIPSNAP2, FPR3, RPS14, GPR34, EVL, ZEB2, ATG3, HLA-DMA, PSMA2, MS4A4A, GYPC, GLIPR2, ALCAM, SOCS3, CLEC5A, LACTB, ANKH, KYNU, PIM1, MGST2, TES
Column: JMV-97-e70728-s003.xlsx-DEM1vsM2_v2-Gene

Genes (48): PDPN, SPP1, PODXL, MMRN1, SMYD2, RAI14, PCSK6, IL32, FN1, KANK3, ITGB3, INSR, MEGF6, COL11A1, PCDH12, LOXL2, SPHK1, TMEM255B, AFAP1L1, AKAP12, PGF, EFNB2, BCL6B, UNC5B, SERPINE1, TBX1, ACKR3, DOCK5, TP53I11, CCL21, EGLN3, EGFL7, SCRN1, BCAR1, CCN2, ADA2, MTUS1, PROX1, IGFBP3, LYVE1, FSCN1, STC1, ECSCR, FAM43A, FLT4, TSPAN18, CXCR4, INHBB
Column: JMV-97-e70728-s001.xlsx-KS_B1_cluster_3_4_5_sorted_by-Table_S2_Top_50_DEGs_comparing_Clusters_3_4_and_5_Sorted_by_Cluster_5_log2_fold_change; JMV-97-e70728-s001.xlsx-KS_B1_cluster_3_4_5_sorted_by-Unnamed_1

Paper: PMC12676656
